Source: Rummagene, which extracts columns of genes from supplementary tables. Genes are given as human symbols even where the study used another organism, and not in the table's order.

Genes (37): MCOLN1, ATP6V0A4, SMPD1, HEXB, SYT11, ATP6V0A2, VPS35, GRN, IDS, CTSA, GLB1, ATP6V1B1, LRRK2, PSEN1, ZFYVE26, SCARB2, WFS1, NAGLU, ATP6AP2, NPC1, LYST, TMEM175, ATP6V1B2, MAPT, SNCA, TMEM106B, GBA1, TCIRG1, PPT1, UCHL1, CTSD, IDUA, NPC2, SPG11, TARDBP, ATP13A2, CLCN7
Column: v1.xml-Table_1-Gene

Paper: PMC6381838
